Paper: PMC11670953
Source: Rummagene, which extracts columns of genes from supplementary tables. Genes are given as human symbols even where the study used another organism, and not in the table's order.

Column: pcbi.1012685.s012.tsv--Gene
Genes (336): NR5A1 GJA1 FAAH OGT TBK1 ARHGEF2 AFG2B SLC2A10 FRMD5 DES KIF19 SLC22A5 PTPN11 OPLAH STIM1 FGFR1 FAS VPS4A PNPLA2 IGLL1 AP2B1 TFR2 SLC35D1 LMX1B CNNM2 ADAMTS10 WAS SMOC2 DNAH5 TCF12 BLVRA CHRNA4 IGF1R RTCA MUTYH NFASC CACNA1H SRC GRM7 PAX3 NEXN FAH YWHAG RERE KLHL3 BTBD9 MIB2 KRIT1 BRF1 TJP2 SLC38A8 TLN1 FA2H RHO GPR6 PRKG1 TUBGCP5 RYR3 EZH2 TTC7A MECR EPHB4 CTDSP1 EIF3A DENND5A ATL3 TBR1 SOCS1 STAT3 NAV3 BTK TNFRSF9 FGB PARP2 DPYSL5 ZC4H2 ATP4A DCC TGFB2 TUBG1 MYH7 COLEC11 MPDZ FNIP1 KCNQ2 IQSEC2 MID1 FUT8 ZNF687 SMARCA2 SLC26A3 PDE5A ADAMTS1 PNPLA6 ABCA4 DDX6 AR OTC SLCO5A1 TRAPPC11 LRIG1 LONP1 FGD5 CCNH PPP1R10 EBF3 COMP UNC80 DSCAM WT1 NKX2-5 CSNK2A1 RPS6KA3 HEXA EEF2 MYO5A SRPK2 PAX6 CAD MED12 SATB1 NR3C1 TUBB VPS13D FLNC AFG3L2 DVL3 GPI TBCCD1 KCNA3 NKX6-2 PHEX PITX1 CYFIP2 ADA RHAG BRAF CRK BBS9 FOS HNRNPH1 HSF4 FBXO45 GCDH NPHS2 GRM4 IFRD1 ARHGEF6 ABCG8 CACNA1E CTRL MTMR4 EPB41L1 PEX10 VPS13C DAPK1 PLXNA1 NSD1 GJB1 THRB TOP3A OTOF SON BTAF1 CASR IRX2 TLL2 GORASP1 CHRM1 STX11 SH3PXD2A CDKL5 KBTBD13 COL1A1 FOXG1 ADAR UBASH3B SHPK EXT1 MTOR IVD GRIN2A SBF1 SMS EP300 ALG2 TP63 WIF1 ALDH4A1 RBM48 MECP2 FBLN5 KRT8 PQBP1 CNKSR2 HFM1 SLC26A2 LSS EPB41 SMC1A PAX2 MMP2 SKI GLYCTK GRIN1 FZD2 KDR HMBS PLOD3 GAB2 ITM2B POT1 REPS1 COPA DPYS KCNB1 NOTCH3 DNM1L AGAP1 ATP2C1 CYLD ING1 TBC1D8B ACVR1C ABCB11 TGFBR2 INTU SOS1 NCSTN ACADVL RFX1 MSI1 GALNT2 MSH2 PARP12 GPR19 TMT1B MYO18B HHIPL2 NARS2 KCNJ2 GRIN2C ATP2A2 PDE4A CIB2 SHMT1 DEAF1 GFM1 ITIH3 MTMR9 LRP8 PITX2 ABCD1 GPD1 GRIN2D TRAP1 PDK3 TRIM36 FGD1 MYOM1 OCRL KRT16 DNAH10 HPD SCUBE3 DNAH11 ALDH7A1 DRAP1 DIS3L2 ATP13A3 KRT6C KSR2 GABRA1 IGFALS TFAP2B PLCB4 CHD1L CYBB TGFBR1 LASP1 IGHMBP2 GALNS CIT ARSI FBN1 ASL MITF PAH BBS2 DMRTA2 KAT6A THAP1 ATP11A GNB1 KCNT1 SYNGAP1 LPCAT2 NOD1 KCNH2 TTPA ATRX HNF1B SOX6 LAMA5 TBCK TCF20 ETHE1 NIPBL TARS2 RORB ITGA2 DNAJB6 NOTCH1 BRCA2 CREBBP MYO1F LRBA LITAF PLXNA2 DNAH1 GRIA3 SLC16A10 PTEN GJB3 SERPINB6 PIEZO1 MED13L PKD1 DDX3X RHOBTB2 RYR1 ZBTB20 COL5A1 ASCL1 MAN2B1 FICD

Column: pcbi.1012685.s012.tsv--Gene_stable_ID
Genes (354): FGFR1 KAT6A CIB2 SKI NKX2-1 PITX2 DNM1L MTOR ABCB11 ADAMTS10 ETHE1 IRX2 ATP4A CYFIP2 MECP2 COLEC11 TCF12 KSR2 SMOC2 ADAMTS1 STAT3 SOX10 GRIN2D VPS13C CASR ADAR RORB TUBB NOTCH3 FBXO45 TFAP2B KCNS2 TBCCD1 SYNGAP1 ATP13A3 RHOBTB2 FBLN5 EXOC2 SOX6 RTCA LMX1B GORASP1 GPI TRAP1 CACNA1H BTBD9 TARS2 LASP1 FNIP1 HFM1 MITF OPLAH STIM1 ALDH4A1 SOX2 PPP1R10 PAH EEF2 GRM4 KIF19 SLCO5A1 SRC SLC22A5 DDX3X SERPINB6 PTEN ATP11A SOS1 NR3C1 GJA1 PLOD3 COL1A1 RPS6KA3 GALNT2 NKX6-2 DEAF1 ACADVL ARHGEF2 TUBG1 KCNQ2 LRP8 PNPLA6 MED12 AR BTAF1 TOP3A GNB1 CREBBP SOCS1 AFG2B BTK GPD1 KDR ABCA4 MYH7 TTC7A MTMR9 GLYCTK DCC BBS9 THRB YWHAG PAX2 TBK1 MYO5A PLXNA2 PLXNA1 ASL STX11 LSS SLC35D1 ASCL1 DNAH10 FLRT3 DNMT3B MYOM1 INTU SHMT1 IGHMBP2 SMARCA2 CYLD LONP1 TGFB2 MECR FICD RERE DENND5A SLC26A3 PARP2 IVD TP63 TFR2 MYO18B GPR19 MPDZ TMT1B DNAH8 IGFALS ATL3 TLL2 ATP2A2 RBM48 GCDH NR5A1 FZD2 TBR1 DSCAM MSH2 DES CHRNA4 CHD1L HNF1B MAN2B1 NARS2 NAV3 KBTBD13 SHPK HPD PARP12 EBF3 BBS2 MMP2 TJP2 KCNA3 FOS DPYSL5 NIPBL HSF4 VPS4A SMC1A ZC4H2 PEX10 NOTCH1 IGLL1 MID1 DNAH11 EPB41 PRKG1 GFM1 RYR3 FRMD5 PIEZO1 CACNA1E PLCB4 ING1 CDKL5 PINK1 FAAH UNC80 GJB1 SLC2A10 ATRX GRIA3 DMRTA2 OTC EPB41L1 PQBP1 SEMA6A TUBGCP5 AGAP1 CFTR TBC1D8B CIT ARSI DNAJB6 PTPN11 CSNK2A1 THAP1 GPR6 GRM7 SLC26A2 PAX6 CAD COL5A1 GPR146 UBE3A IGF1R MTMR4 PDK3 FUT8 KCNB1 PPIF NFASC WAS HNRNPH1 SCN1A RHAG KRT6C AP2B1 ATP2C1 IQSEC2 AFG3L2 OCRL KCNT1 FGD5 LRIG1 SLC16A10 OTOF ABCG8 GRIN2A ACVR1C TCF20 IFRD1 CYBB GABRA1 NOD1 SON KRT16 ITM2B BLVRA SATB1 DAPK1 WT1 NEXN CTDSP1 CNNM2 ZNF687 DNM1 UBASH3B COMP RYR1 SH3PXD2A ITGA2 PITX1 MUTYH LITAF FAS TGFBR2 DNAH1 POT1 MYH6 TLN1 LPCAT2 FBN1 DRAP1 EIF3A CNKSR2 FGB MSI1 EP300 TBCK HEXA SMS KCNH2 GJB3 ADA BRAF EZH2 ZBTB20 KRT8 LAMA5 FGD1 MED13L CHRM1 WIF1 PDE5A RHO NKX2-5 ABCD1 ITIH3 FA2H GRIN1 REPS1 OGT KRIT1 TTPA CTRL TGFBR1 SCUBE3 DDX6 PNPLA2 EXT1 NSD1 LRBA EPHB4 FAH GALNS NPHS2 COPA MYO1F GRIN2C NCSTN DNAH5 GAB2 SLC38A8 ALG2 ARHGEF6 FOXG1 FLNC TRAPPC11 PKD1 TRIM36 KCNJ2 HMBS MIB2 CCNH PDE4A SBF1 DIS3L2 BRCA2 TNFRSF9 KLHL3 PAX8 PHEX HHIPL2 SRPK2 DPYS DVL3 VPS13D BRF1 CRK RFX1 PAX3 ALDH7A1

Column: pcbi.1012685.s013.tsv--Gene_name; pcbi.1012685.s013.tsv--Gene
Genes (153): BACE2 LONP2 BAG5 TRIML1 ABTB2 PREX2 GADL1 PPP5C ADAM10 PRPF18 RAP2A SOWAHB TUBA3C SMAD1 SLC25A43 HEMK2 RANGAP1 PDP1 AGER SCAF4 TRMT44 KCNB1 ADGRA2 SLC9D1 TRA2B AAMP MIB1 MTMR7 ARL8B HYAL3 NONO CRISPLD2 EYA2 TEP1 KCNH5 ESD ETHE1 PARVB AASDHPPT ABCC8 CMIP BAIAP2L2 SH3PXD2A TOX3 CTPS2 TRDMT1 CPEB3 RAB4B PCK2 CACNA1H RRP12 NR1H2 DDX17 KLHL8 FOXO4 KLHL22 XPNPEP2 SPSB4 PLEKHH1 ATP6V1E1 CYP7A1 MAN2B2 P3H2 RAP2B SEMA5B HECTD1 SMARCA4 DDX24 MYH7 PDS5B FOXF1 KCNS2 PABPC3 TTI1 ANK3 CBLN1 TUBGCP6 MFAP3L RAP1GDS1 HHIP SHQ1 XAB2 KLHL14 SOX12 WDR18 PARL GABRA3 ST13 GTF2E1 SLC25A36 KIF26A IP6K2 GABRA4 ABL2 TAB1 INPP5A TIMP4 PEBP4 ACLY USP4 SEMA3B BAMBI MMP9 DEPTOR NAA15 NAGA RAB28 SPECC1L SPON2 EP300 RIN3 SRL SLC15A1 RAB6B AXIN1 TFE3 TLL2 ATP13A1 BCL2 MMP2 TOP1 EIF3G LRIG1 GFM1 ALDH18A1 RBFOX2 CPNE2 EEF1A2 KIF22 SACS LGI2 ABHD17A EXOC6 SLC37A1 IGLL1 SERPINA10 MAN2B1 LTN1 PDCD11 ACP6 PDPR BMS1 GXYLT2 IGFBP7 PDGFB R3HDML FARP1 TUBB6 SLC25A5 MID1 KBTBD12 L2HGDH INTS9
